Source: Rummagene, which extracts columns of genes from supplementary tables. Genes are given as human symbols even where the study used another organism, and not in the table's order.

Genes (43): AHRR, ASCL2, BARX1, FOXO4, HES6, HIF1A, HMGN3, IRF7, LHX2, LHX6, MGA, MYRF, NFX1, NFXL1, NFYA, NKX3-1, NPAS1, PITX2, SIX2, SOX4, SOX8, STAT1, TCF7L1, TFCP2L1, TOPORS, TRPS1, TWIST1, YBX2, ZFP90, ZHX2, ZNF260, ZNF300, ZNF347, ZNF518B, ZNF561, ZNF585B, ZNF607, ZNF654, ZNF71, ZNF783, ZNF793, ZNF853, ZSCAN12
Column: FSB2-39-e70744-s001.pdf-80-H0vsT0

Genes (43): AHRR, ASCL2, DZIP1, ETS2, GLI2, HES6, HIF1A, HMGN3, IRF7, LHX6, MGA, MYRF, NFX1, NFXL1, NHLH2, NKX3-1, NPAS1, PAX9, SALL2, SOX4, SP140L, STAT1, TCF7, TCF7L1, TFCP2L1, TGIF2, TOPORS, TRPS1, TWIST1, VAX1, YBX2, ZFP90, ZHX2, ZNF260, ZNF347, ZNF431, ZNF436, ZNF518B, ZNF561, ZNF654, ZNF71, ZNF813, ZNF853
Column: FSB2-39-e70744-s001.pdf-80-H6vsT6

Genes (43): ASCL2, DMRTA2, DZIP1, HES6, HIF1A, HMGN3, IRF7, LHX2, LHX6, MGA, NHLH2, NPAS1, PITX1, PITX2, PLSCR1, SALL2, SIX2, SOX4, SP100, SP110, STAT1, STAT2, TCF7L1, TFCP2L1, TGIF2, TOPORS, TRPS1, TWIST1, VAX1, YBX2, ZBTB16, ZHX2, ZNF121, ZNF146, ZNF22, ZNF266, ZNF431, ZNF518B, ZNF561, ZNF585B, ZNF783, ZNF793, ZNF813
Column: FSB2-39-e70744-s001.pdf-80-H24vsT24

Genes (43): AHRR, ASCL2, BARX1, HES6, HIF1A, HMGN3, IRF7, LHX2, LHX6, MGA, MYRF, NKX3-1, NPAS1, PITX2, PRDM13, SIX2, SOX4, SOX8, STAT1, TCF7, TCF7L1, TFCP2L1, TOPORS, TRPS1, TWIST1, TWIST2, YBX2, ZHX2, ZNF260, ZNF266, ZNF300, ZNF347, ZNF431, ZNF518B, ZNF561, ZNF585B, ZNF607, ZNF71, ZNF793, ZNF813, ZNF85, ZNF853, ZSCAN12
Column: FSB2-39-e70744-s001.pdf-80-Always_Upregulated_in_TIGK

Genes (44): DMRTA2, DZIP1, EBF4, FOXG1, IKZF3, MITF, MNX1, MSX1, NKX2-5, POU3F1, PRDM13, PRDM5, PRRX2, SIM2, SOX18, SP110, SP140L, TCF7, TLX2, TWIST2, ZBED3, ZBTB16, ZFY, ZIK1, ZNF10, ZNF100, ZNF136, ZNF239, ZNF266, ZNF43, ZNF430, ZNF431, ZNF469, ZNF529, ZNF585A, ZNF675, ZNF677, ZNF736, ZNF772, ZNF813, ZNF829, ZNF85, ZNF90, ZSCAN18
Column: FSB2-39-e70744-s001.pdf-81-ZNF426

Genes (44): BARX1, DMRTA2, DPF1, EBF4, ESR1, FOXC2, FOXG1, FOXO4, FOXO6, HES7, IKZF3, KLF9, LHX2, MITF, MSX1, NKX2-5, PITX2, POU3F1, PRDM13, PRDM5, PRRX2, SIM2, SOX8, TWIST2, ZFY, ZIK1, ZNF254, ZNF266, ZNF300, ZNF43, ZNF430, ZNF469, ZNF527, ZNF529, ZNF585A, ZNF585B, ZNF607, ZNF649, ZNF677, ZNF681, ZNF736, ZNF772, ZNF829, ZSCAN18
Column: FSB2-39-e70744-s001.pdf-81-ZNF239

Genes (44): AHRR, ATOH8, BARX1, CREB3L1, EBF4, FOXC2, FOXG1, FOXL1, IKZF3, IRX1, MITF, NKX2-1, NKX2-5, NKX3-1, PLAG1, POU3F1, PRDM5, SP140L, SP6, STAT5A, TWIST2, ZFAT, ZFHX4, ZFY, ZNF100, ZNF260, ZNF300, ZNF311, ZNF347, ZNF43, ZNF439, ZNF469, ZNF529, ZNF607, ZNF677, ZNF681, ZNF71, ZNF772, ZNF829, ZNF844, ZNF85, ZNF880, ZNF91, ZSCAN18
Column: FSB2-39-e70744-s001.pdf-81-NFATC4

Genes (44): CREB5, DMRTA2, EBF4, FOXG1, FOXP3, IKZF3, LIN28B, MITF, MSX1, NKX2-5, POU3F1, PRDM5, RUNX3, SIM2, SOX18, SP140L, TLX2, VAX1, ZBED3, ZBTB16, ZFP82, ZFY, ZIK1, ZNF10, ZNF100, ZNF136, ZNF22, ZNF239, ZNF43, ZNF430, ZNF433, ZNF439, ZNF469, ZNF529, ZNF556, ZNF585A, ZNF649, ZNF667, ZNF677, ZNF772, ZNF829, ZNF90, ZNF93, ZSCAN18
Column: FSB2-39-e70744-s001.pdf-81-DZIP1

Genes (44): CPEB1, CREB3L1, CREB5, EBF3, ERG, FOXC2, FOXO6, FOXP3, HLX, HMX2, HOXD8, KCNIP3, KLF9, LIN28B, NKX2-1, PLAG1, PLAGL1, RUNX3, SOX11, STAT5A, TBX15, TET1, TLX1, VAX1, ZFP82, ZNF22, ZNF254, ZNF311, ZNF415, ZNF433, ZNF439, ZNF470, ZNF556, ZNF569, ZNF570, ZNF627, ZNF649, ZNF667, ZNF681, ZNF714, ZNF844, ZNF850, ZNF880, ZNF91
Column: FSB2-39-e70744-s001.pdf-82-ZNF93

Genes (44): CPEB1, EBF3, EN2, ERG, FOXA2, GATA6, LHX5, LIN28B, NFATC2, NKX2-1, NKX3-2, PLAG1, PLAGL1, RUNX3, SOX11, STAT5A, TBX1, TET1, TLX1, TLX2, ZBED3, ZBTB16, ZFP30, ZFP82, ZNF10, ZNF100, ZNF211, ZNF322, ZNF329, ZNF382, ZNF391, ZNF415, ZNF470, ZNF556, ZNF568, ZNF662, ZNF667, ZNF675, ZNF844, ZNF85, ZNF850, ZNF880, ZNF90, ZSCAN12
Column: FSB2-39-e70744-s001.pdf-82-ZNF136

Genes (44): BATF2, EBF3, ERG, ESR1, FOXA2, HOXD8, KLF2, LHX5, LIN28B, MYRF, NKX3-2, PRDM13, SIM2, SOX11, SOX2, SOX8, TBX15, ZFP28, ZFP30, ZIK1, ZNF136, ZNF239, ZNF254, ZNF329, ZNF382, ZNF391, ZNF415, ZNF420, ZNF430, ZNF433, ZNF470, ZNF471, ZNF556, ZNF559, ZNF567, ZNF568, ZNF585A, ZNF614, ZNF667, ZNF708, ZNF814, ZNF850, ZNF93, ZSCAN12
Column: FSB2-39-e70744-s001.pdf-82-HLX

Genes (44): BHLHA15, CPEB1, CREB3L1, EBF3, EN2, ERG, ESR1, FOXC2, GLIS1, HEYL, HLX, HMX2, HOXD8, NFATC4, NKX2-1, NKX3-2, PAX1, PLAG1, PLAGL1, SOX11, STAT5A, TBX15, TET1, TLX1, ZBTB12, ZBTB8B, ZFHX4, ZFP28, ZNF211, ZNF254, ZNF311, ZNF382, ZNF454, ZNF470, ZNF493, ZNF560, ZNF569, ZNF570, ZNF662, ZNF681, ZNF844, ZNF850, ZNF879, ZNF880
Column: FSB2-39-e70744-s001.pdf-82-ZNF415

Genes (44): ALX4, BHLHA15, EN2, EOMES, ESR1, FOXA2, GBX2, GLIS1, GSC2, HEYL, HMX1, LHX5, MESP2, MKX, NFATC4, NHLH2, NKX3-2, PAX1, SNAI1, TCF15, ZBTB12, ZBTB8B, ZFHX4, ZFP28, ZFP37, ZNF14, ZNF211, ZNF229, ZNF256, ZNF280B, ZNF322, ZNF420, ZNF454, ZNF471, ZNF493, ZNF527, ZNF560, ZNF567, ZNF568, ZNF608, ZNF620, ZNF662, ZNF726, ZNF879
Column: FSB2-39-e70744-s001.pdf-83-ZNF382

Genes (44): BATF3, BHLHA15, CDX2, CREB5, FOXD2, FOXP3, GBX2, HEYL, HMX2, HOXD8, KCNIP3, LHX1, MKX, MNX1, NFATC4, SIX2, SOX18, SOX2, TBX15, TCF15, THAP8, ZBTB10, ZBTB12, ZBTB8B, ZFP28, ZNF22, ZNF256, ZNF280B, ZNF311, ZNF433, ZNF439, ZNF454, ZNF471, ZNF560, ZNF566, ZNF569, ZNF570, ZNF582, ZNF708, ZNF711, ZNF714, ZNF790, ZNF879, ZNF93
Column: FSB2-39-e70744-s001.pdf-83-PAX1

Genes (44): CPEB1, CUX2, EN2, ETV7, GLIS1, HEYL, HMX1, HMX2, IRF9, L3MBTL4, MESP2, NFATC2, RUNX3, SCAND3, SOX18, TCF7, TLX1, TLX2, ZBED3, ZBTB10, ZBTB12, ZEB2, ZFP82, ZKSCAN7, ZNF10, ZNF14, ZNF211, ZNF256, ZNF280B, ZNF383, ZNF454, ZNF461, ZNF549, ZNF560, ZNF569, ZNF571, ZNF582, ZNF649, ZNF665, ZNF790, ZNF823, ZNF853, ZNF879, ZNF90
Column: FSB2-39-e70744-s001.pdf-83-ZNF662

Genes (44): CUX2, ETV7, FOXA2, GBX2, HMX1, HOXB6, KLF14, L3MBTL4, LHX5, LHX9, MESP2, MKX, NFATC2, NHLH2, SALL2, SCAND3, SNAI1, ZBTB10, ZIC5, ZNF256, ZNF280B, ZNF391, ZNF420, ZNF442, ZNF443, ZNF461, ZNF471, ZNF490, ZNF527, ZNF563, ZNF571, ZNF577, ZNF582, ZNF620, ZNF665, ZNF671, ZNF682, ZNF708, ZNF713, ZNF726, ZNF732, ZNF737, ZNF790, ZSCAN23
Column: FSB2-39-e70744-s001.pdf-83-ZNF568

Genes (44): ALX1, BATF3, CDX2, CUX2, DMRT1, ELF3, HHEX, HOXB6, KLF14, L3MBTL4, LEF1, LHX9, NKX2-3, NR0B1, NR2E1, OSR1, SALL2, SALL4, SCAND3, TFAP2E, THAP8, ZBTB10, ZFP14, ZIC5, ZNF345, ZNF391, ZNF442, ZNF461, ZNF467, ZNF485, ZNF563, ZNF571, ZNF577, ZNF582, ZNF583, ZNF665, ZNF682, ZNF708, ZNF711, ZNF724, ZNF732, ZNF737, ZNF790, ZSCAN23
Column: FSB2-39-e70744-s001.pdf-84-ALX3

Genes (44): ALX3, CUX2, ELF3, ESR2, FOXF1, GLIS1, HLX, HMX1, HOXB6, KLF14, L3MBTL4, LEF1, MAFA, NKX2-3, NR2E1, OSR1, PAX8, SALL4, SCAND3, SMAD9, SNAI1, ZFHX2, ZFHX4, ZFP37, ZIC5, ZNF420, ZNF442, ZNF443, ZNF467, ZNF490, ZNF493, ZNF571, ZNF577, ZNF608, ZNF620, ZNF66, ZNF665, ZNF724, ZNF726, ZNF732, ZNF737, ZNF792, ZNF793, ZNF843
Column: FSB2-39-e70744-s001.pdf-84-GSC2

Genes (44): BHLHA15, CREB5, CSRNP3, FOXP3, GBX2, HOXB6, KLF14, LHX9, MESP1, MKX, MSX1, PAX1, PAX8, PLAGL1, SNAI1, TET1, YY2, ZBTB32, ZBTB8B, ZFHX2, ZFP14, ZIC5, ZNF320, ZNF345, ZNF385C, ZNF442, ZNF443, ZNF485, ZNF490, ZNF493, ZNF527, ZNF563, ZNF570, ZNF577, ZNF583, ZNF620, ZNF682, ZNF713, ZNF726, ZNF732, ZNF737, ZNF843, ZNF846, ZSCAN23
Column: FSB2-39-e70744-s001.pdf-84-ZNF671

Genes (15): ATF5, CENPT, DLX2, E2F1, FOXO4, HES1, HIVEP3, HLX, KCNIP3, LHX6, NFE2L1, SMAD3, ZNF488, ZNF74, ZNF837
Column: FSB2-39-e70744-s001.pdf-86-EOMES

Genes (15): CASZ1, FOSL1, HBP1, KLF8, MNT, NCOA3, NR4A1, PHF21A, POU5F1, SKIL, TEAD2, TEF, TFE3, ZIC2, ZNF207
Column: FSB2-39-e70744-s001.pdf-86-BARX2

Genes (15): ARNT, CEBPZ, FOXE1, GTF2IRD1, KDM2B, MEF2D, MLX, MXD3, NFIX, RFX2, TP73, ZBTB16, ZFP42, ZNF696, ZNF783
Column: FSB2-39-e70744-s001.pdf-86-DBP

Genes (16): BACH1, E2F4, ETV4, FOXO3, GLI2, GSC2, IRF2, IRX3, MAF, MEF2D, MXD3, MYRF, OVOL1, SOX8, TFE3, VEZF1
Column: FSB2-39-e70744-s001.pdf-87-EHF

Genes (16): ATF3, CEBPB, CSRNP1, DLX2, FOXN3, KLF4, NFE2L1, PA2G4, PRMT3, RFX5, SOX9, THAP12, TP63, ZNF316, ZNF488, ZNF74
Column: FSB2-39-e70744-s001.pdf-87-AHDC1

Genes (16): BARX2, CASZ1, FOSL1, HBP1, KLF8, MNT, NCOA3, PHF19, PHF21A, POGK, SKIL, TFE3, TGIF1, THAP4, ZNF207, ZNF467
Column: FSB2-39-e70744-s001.pdf-87-FOXM1

Genes (45): AKAP8, ATF4, ATF6B, BACH2, BATF2, BHLHE41, CREB3L4, CREBZF, DDIT3, ELF1, ETV7, FOS, FOXN3, FOXQ1, GTF2IRD2B, MNT, MSX1, NFXL1, NKX2-1, NME2, PAX9, PRRX2, REST, RFX3, RXRB, SAFB2, SP2, TBX1, TEAD3, TFAP2C, TFCP2L1, TFDP2, THAP12, THAP4, TP53, TWIST1, ZBTB10, ZBTB22, ZBTB24, ZFHX4, ZNF324, ZNF528, ZNF584, ZNF783, ZXDB
Column: FSB2-39-e70744-s001.pdf-88-ATF2

Genes (45): AKAP8, BCL6, CHAMP1, CXXC1, ETV5, FOXE1, GRHL1, HOXA10, HSF1, KLF12, MEF2A, MLXIPL, MXD3, MXD4, NCOA2, NFIL3, NKRF, NR2F1, POU2F3, PRDM1, PREB, RFX2, RUNX1, SAFB, SAFB2, SIX1, SMAD9, SREBF2, STAT2, THRB, ZBED4, ZBTB16, ZBTB24, ZFP42, ZHX3, ZNF202, ZNF263, ZNF296, ZNF367, ZNF512B, ZNF587B, ZNF608, ZNF750, ZNF778, ZNF787
Column: FSB2-39-e70744-s001.pdf-88-TP73

Genes (13): CREBZF, CXXC5, FOXO3, KCNIP3, NKX2-1, PRRX2, TWIST2, VEZF1, ZNF318, ZNF395, ZNF589, ZNF687, ZNF689
Column: FSB2-39-e70744-s001.pdf-88-ATF4

Genes (9): EN2, KAT7, KLF11, MSX2, NFIL3, SP6, ZBTB5, ZNF232, ZNF343
Column: FSB2-39-e70744-s001.pdf-89-CXXC5

Genes (10): ATOH8, MAX, MLXIP, NR1D2, REL, RFX1, TET2, TFAP2A, ZBTB22, ZBTB35
Column: FSB2-39-e70744-s001.pdf-89-ZNF777

Paper: PMC12180575
